Paper: PMC8814606
Source: Rummagene, which extracts columns of genes from supplementary tables. Genes are given as human symbols even where the study used another organism, and not in the table's order.

Column: fmolb-09-832238.nxml--Unnamed_0
Caption: < 0.001 were positively associated with the risk of survival in patients with KIRC (**Table 3**)  Cox proportional hazard model of TLRs and 6 kinds of immune cells infiltration in KIRC patientsB_cellCD8_TcellCD4_TcellMacrophageNeutrophilDendriticTLR1TLR2TLR3TLR4TLR5TLR6TLR7TLR8TLR9TLR10
Genes (10): TLR1, TLR10, TLR2, TLR3, TLR4, TLR5, TLR6, TLR7, TLR8, TLR9

Column: fmolb-09-832238.nxml--Key_TF
Genes (5): HIF1A, IRF3, IRF8, NFKB1, RELA
